Paper: PMC7940688
Gene lists read by software from the paper's tables and supplementary files (Rummagene). Names were converted to human gene symbols, whatever the organism studied; row order is not kept.

Column: Table_4.XLSX-Sheet1-GENE_NAME
Caption: embedded in selected regions for closely related to the above traits for subsequent analysis (**Supplementary Table S4**)  Candidate genes list  Click here for additional data file
Genes (71): GNA13 RPS6KA2 PPP1CA MET GUCY1A2 KAT2A ACSL6 MYLK3 SMAD4 RPS6KA6 MED4 CAMK2D PDE3A PIGL HRAS MAP3K5 ITPR1 NDUFS4 TLR2 CREB5 HSP90B1 RYR2 MSH6 RXRG ROCK1 TSC1 NDUFB6 SELP PPP1R12A NDUFS3 CREM RFC4 ATP1B2 PIK3R1 PPP2R5B CPT2 PIGN AKT3 DGAT1 TLR4 PPP2R5D TCF7L2 NPR1 CPT1A NLK PRKCE CACNA1C PIGM COX15 TP53 KCNQ1 NDUFV3 MED13L THBS1 BTRC CACNA2D3 ADCY8 PLA2G2E ESR1 MYL9 RPS6KA5 GNAI3 ITPR2 PIGO CTBP1 CRB3 PRKCB BMP4 TSHB FRS2 CPT1B
